Source: Rummagene, which extracts columns of genes from supplementary tables. Genes are given as human symbols even where the study used another organism, and not in the table's order.

Genes (43): ADIRF, ANXA8, ANXA8L1, APOL1, AQP3, AREG, CEACAM5, CHCHD2, CXCL10, CXCL8, CYP3A5, DKK1, FGFBP1, FOSL1, FOXA1, FXYD3, GBP1, GBP3, GBP4, GPX2, HCAR2, HCAR3, KLF5, KRT14, KRT5, KRT6A, KRT6C, KRT7, LAMB3, LOXL4, MMP10, MMP3, MPZL2, MUC20, RARRES1, S100A2, SERPINB5, SFN, SLC14A1, TACSTD2, TNC, TNFSF10, TRIM29
Column: SCT3-9-734-s005.xlsx-Sheet1-Basal; SCT3-9-734-s003.xlsx-top_50_upregulated-GeneID
Caption: from the differential gene expression analysis of iPSCs vs basal or luminal cells (Tables **[Link]**)  Table S5 List of the top 50 genes upregulated in the DEG analysis to generate “basal” and “luminal” genesets for GSEA  Click here for additional data file

Genes (46): ADGRF1, ALDH1A3, AQP3, CASP4, CEACAM1, CEACAM3, CEACAM5, CEACAM8, CFB, CHCHD2, CXCL8, CYP3A5, DKK1, FOXA1, FXYD3, GBP3, GDF15, GPRC5A, HSPA1A, HSPA1B, HSPA6, KLK2, KLK3, LAMB3, MMP10, MMP3, MMP7, MSMB, MUC20, NDRG1, PDK4, RAET1L, RARRES1, S100P, SFN, SQOR, STEAP4, TACSTD2, TCAF2, TCIM, TFF1, TM4SF1, TMEM45B, TNFSF10, TSPAN1, ZG16B
Column: SCT3-9-734-s005.xlsx-Sheet1-Luminal; SCT3-9-734-s004.xlsx-top_50_upregulated-GeneID

Genes (1088): AASS, ABCC3, ABCC4, ABHD12B, ABHD2, ABHD3, ACADVL, ACHE, ACOT7, ACP3, ACSL1, ACSL5, ACTC1, ACTN3, ACVR1, ADAM15, ADAM9, ADAMTS9, ADGRF1, ADGRG1, ADH5, ADIRF, ADORA2B, AGR2, AHNAK, AHR, AIF1L, AKR1B10, AKR1C1, AKR1C2, AKR1C3, AKR1C4, ALCAM, ALDH1A3, ALOXE3, ALS2CL, ANGPTL4, ANK2, ANKRD22, ANKRD36B, ANKRD36C, ANLN, ANXA1, ANXA11, ANXA2, ANXA3, AP1S2, APOL1, APOL2, APOL3, APOL4, APOL6, AQP3, ARAP2, AREG, ARFGAP3, ARHGAP29, ARHGAP6, ARHGEF12, ARHGEF38, ARID5B, ARMH4, ARRDC2, ARRDC3, ASF1B, ASPM, ATAD5, ATF3, ATP1A2, ATP8B1, ATP9A, AUNIP, AURKA, AURKB, AZGP1, B2M, BACE2, BAG1, BAG3, BAIAP2L1, BCL10, BCL3, BCL6, BEST1, BEX3, BHLHE40, BHLHE41, BICDL2, BIK, BIRC3, BIRC5, BLM, BMI1, BMP2, BNC2, BRCA1, BRCA2, BST2, BTG1, BTG2, BTG3, BTN3A1, BTN3A2, BTN3A3, BUB1, BUB1B, BZW1, C13orf42, C1R, C1S, C1orf116, C3, C4A, C4B, C5orf46, CA14, CALB1, CALCOCO1, CAMKV, CAPN2, CARD16, CASP1, CASP4, CASP5, CASP7, CAST, CAV2, CAVIN1, CAVIN3, CBS, CBX5, CCDC138, CCDC88A, CCK, CCL20, CCNA2, CCNB1, CCNB2, CCNL1, CD151, CD164, CD44, CD46, CD47, CD59, CD63, CD74, CD82, CD9, CDC20, CDC42EP1, CDC42EP3, CDC45, CDC50A, CDC50B, CDC6, CDC7, CDCA5, CDCA7, CDCA7L, CDCP1, CDK1, CDKN1A, CDKN2A, CDKN2B, CDT1, CDYL2, CEACAM1, CEACAM3, CEACAM5, CEACAM6, CEACAM8, CEBPD, CECR2, CENPE, CENPH, CENPK, CENPU, CENPV, CENPW, CFB, CFLAR, CHAF1A, CHCHD2, CHEK1, CHTF18, CIB1, CIP2A, CKAP2, CKAP2L, CKS1B, CKS2, CLDN1, CLIP1, CLIP4, CLK1, CLMN, CLSPN, CLTB, CMPK1, CNMD, CNTNAP2, COBLL1, COL18A1, COL1A2, COL9A3, COX7C, CP, CPE, CPM, CPT1C, CPVL, CPXM1, CRABP1, CRB3, CRIPTO, CRLS1, CRMP1, CRYAB, CSGALNACT1, CSRNP1, CSRP1, CST1, CST2, CST3, CTSC, CTSS, CUZD1, CX3CL1, CXCL10, CXCL16, CXCL17, CXCL2, CXCL3, CXCL8, CYLD, CYP1A1, CYP1B1, CYP26A1, CYP2A6, CYP2A7, CYP2S1, CYP3A4, CYP3A5, CYP3A7, CYP4F11, DAPK2, DAZAP2, DDX25, DENND2D, DEPDC1, DEPDC1B, DEPP1, DHFR, DHRS3, DHRS7, DHTKD1, DIAPH3, DKK1, DLGAP5, DLK1, DNAJB1, DNAJB9, DNAJC12, DNAJC3, DNMT1, DNMT3A, DNMT3B, DPPA4, DPYSL2, DPYSL3, DRAM1, DTL, DTX3L, DUSP1, DUSP10, DUSP16, DUSP2, DUSP3, DUSP5, DUSP8, DYNLT3, E2F1, ECEL1, ECI2, EDIL3, EDN1, EEIG1, EFNA1, EGFR, EGR1, EHF, ELAPOR1, ELF1, ELF3, ELL2, ELOVL1, EMP1, EPAS1, EPS8, ERN1, ERO1A, ERRFI1, ETV6, EVA1C, EXO1, EXPH5, F3, FABP5, FADS1, FADS2, FAM114A1, FAM131C, FAM241A, FAM3B, FANCD2, FANCI, FAS, FBLN1, FBXO32, FBXW5, FEZ1, FEZF1, FGFBP1, FGFR1, FLT1, FNIP2, FOLH1, FOS, FOSB, FOSL1, FOSL2, FOXA1, FOXH1, FOXM1, FOXO3, FOXP1, FSD1, FST, FSTL3, FTH1, FUS, FXYD3, FZD7, GABRB3, GADD45A, GADD45B, GALNT3, GAREM1, GATA2, GBP1, GBP2, GBP3, GBP4, GBP7, GCLM, GCNT3, GDE1, GDF15, GDPD2, GFPT2, GGH, GINS1, GINS2, GJA1, GJC1, GK, GLDC, GLTP, GMDS, GMNN, GNA15, GNG12, GPC2, GPC3, GPC4, GPR176, GPRC5A, GPRC5C, GPX2, GPX8, GRAMD2B, GRB7, GRHL1, GUCY1A1, GYG2, H1-2, H2AC6, H2AJ, H2AZ1, H2BC11, H2BC12, H2BC3, H2BC5, H4C3, H4C8, HAUS1, HBEGF, HELLS, HEPH, HERPUD1, HES1, HFE, HIF3A, HIVEP2, HIVEP3, HJURP, HLA-A, HLA-B, HLA-C, HLA-DRA, HLA-DRB1, HLA-DRB5, HLA-E, HLA-F, HLA-G, HM13, HMGA2, HMGB2, HMGB3, HMGCS2, HMGN3, HMMR, HMOX1, HNMT, HNRNPA1, HOOK2, HOXB13, HPGD, HRH1, HSPA1A, HSPA1B, HSPA5, HSPA6, HSPB1, HYCC1, ICAM1, IER2, IER5, IER5L, IFIT2, IFNAR1, IFNGR1, IFNGR2, IGDCC3, IGF2BP1, IGF2BP3, IGFBP2, IL10RB, IL13RA1, IL1R1, IL1RN, IL2RG, IL32, IL6R, IL6ST, ILF3, INPP1, INPP4B, INSIG1, INSIG2, IRAK2, IRF1, IRF2, IRF2BP2, IRF6, IRF7, ISG20, ITGA2, ITGA3, ITGAV, ITGB6, ITGB8, ITM2B, ITM2C, ITPKC, ITPRID2, ITSN1, JADE1, JAK1, JAKMIP2, JARID2, JRK, JUN, JUNB, JUND, JUP, KCNN4, KCNQ2, KIF11, KIF14, KIF15, KIF18B, KIF20A, KIF20B, KIF22, KIF2C, KIF4A, KLF10, KLF4, KLF5, KLF6, KLK11, KLK2, KLK3, KNL1, KNOP1, KNSTRN, KPNA2, KRT13, KRT14, KRT15, KRT16, KRT17, KRT18, KRT19, KRT23, KRT6B, KRT7, KRT75, KRT79, KRT8, KRT80, KRT83, KRT84, KRT85, LAMB3, LAMC2, LAMP2, LAPTM4B, LARP7, LCN2, LCP1, LDHB, LDLR, LEFTY1, LEFTY2, LGALS3, LGALS9, LIG1, LIMA1, LIMCH1, LIN28A, LIN28B, LINGO1, LIPH, LMNA, LMNB1, LMO7, LOXL4, LPAR6, LRATD1, LRG1, LRP1, LRP10, LRRC2, LRRN1, LSM4, LTBR, LURAP1L, LXN, LYST, MAD2L1, MAFF, MALL, MALT1, MAP1B, MAP2K3, MAP3K13, MAP3K5, MAST4, MBD2, MBNL1, MBNL2, MCM10, MCM2, MCM3, MCM4, MCM5, MCM6, MCM7, MELK, MEST, MET, MFAP2, MFGE8, MFSD1, MFSD6, MGAT4A, MGLL, MGP, MICALL2, MIMS2, MIS18A, MIS18BP1, MISP, MLPH, MMP10, MMP23B, MMP3, MMP7, MPZL2, MPZL3, MR1, MRNIP, MRS2, MSH2, MSH6, MSMB, MT1A, MT1F, MT1H, MT1M, MT1X, MT2A, MTA3, MTHFD1, MTUS1, MUC12, MUC2, MUC20, MUC3A, MUC5AC, MVP, MXD1, MYBL2, MYCN, MYH10, MYL12A, MYL12B, MYO5B, MYO6, MYOF, NABP1, NAMPT, NANOG, NANOGP8, NANS, NAP1L1, NAP1L3, NASP, NBL1, NBPF1, NBPF10, NCAPG, NCAPG2, NCEH1, NCOA7, NDC80, NDRG1, NECAB1, NECTIN4, NEDD4L, NEDD9, NEFM, NEK2, NELL2, NES, NEURL3, NFIC, NFIL3, NFIX, NFKB1, NFKB2, NFKBIA, NFKBIZ, NIPSNAP1, NKAIN1, NKX3-1, NLGN4X, NME4, NMRK2, NMU, NNAT, NPAS2, NPM1, NPNT, NPY, NR3C1, NR4A1, NR4A2, NR6A1, NRIP1, NT5DC2, NTN4, NUCKS1, NUPR1, OAS1, OIP5, OLFML3, ORC6, OSER1, OSMR, OTX2, PAICS, PARM1, PARP9, PCDH18, PCGF5, PCK2, PCLAF, PDE10A, PDE4B, PDK4, PDLIM5, PDZK1IP1, PEA15, PERP, PFAS, PGC, PGM2, PHC1, PHC2, PHGDH, PHLDA2, PIEZO1, PIF1, PIGA, PIGR, PIK3IP1, PIM3, PIMREG, PINK1, PITRM1, PKDCC, PKIB, PKP3, PLA2G2A, PLAAT4, PLAGL1, PLAT, PLAU, PLK1, PLK2, PLK4, PLP1, PLTP, PLXNB2, PMEL, PMEPA1, PNPLA2, PNRC1, PODXL, POLE2, POLR3G, POU5F1, PPARD, PPARG, PPP1R15A, PPP1R15B, PPP1R1A, PPP2R2B, PRC1, PRDM14, PRIM1, PRNP, PRODH, PROM1, PRR11, PRR15L, PRRG4, PRSS22, PRSS23, PRSS3, PSAT1, PSCA, PSG4, PSIP1, PSMB10, PSME2, PSPH, PSRC1, PSTPIP2, PTGES, PTGS2, PTPRH, PTPRZ1, PTTG1, PXDC1, QPRT, RAB14, RAB27B, RAB32, RABGAP1L, RAD51, RAD51AP1, RAET1G, RAET1L, RANBP1, RARRES1, RARRES2, RASD1, RASEF, RASGRP3, RASL11B, RBM47, RBPMS2, RCN2, RDH10, RELA, RELB, RFC3, RFC4, RGCC, RGS5, RHBDL2, RHOB, RHOC, RIMS4, RIOK3, RMI2, RNASEH2A, RND2, RNF144B, RNF149, RNF19A, RNF213, RNF24, ROR1, RPL39L, RPS6KA3, RPSA, RRAD, RRM2, RUNX1, S100A10, S100A11, S100A14, S100A16, S100A2, S100A6, S100P, SALL1, SALL2, SALL4, SAT1, SBDS, SC5D, SCG3, SCGB3A1, SCGB3A2, SDCBP, SDCBP2, SEC11C, SECTM1, SELENOP, SELENOS, SEMA3C, SEMA4B, SEPHS1, SERINC1, SERINC2, SERINC3, SERPINA1, SERPINB11, SERPINB3, SERPINB4, SERPINB9, SERTAD1, SET, SETD7, SFMBT2, SFN, SFRP1, SFRP2, SFTPA2, SGMS2, SGO1, SGO2, SH3BGRL3, SH3RF1, SHROOM1, SIM2, SINHCAF, SIRT2, SKA3, SLC16A1, SLC22A4, SLC22A5, SLC26A4, SLC29A1, SLC2A14, SLC2A3, SLC30A4, SLC31A2, SLC39A10, SLC40A1, SLC44A4, SLC4A4, SLC7A3, SLC9A9, SLFN5, SMAD3, SMC4, SMPD3, SNRNP25, SNRPF, SNX1, SNX9, SOCS2, SOD2, SOX11, SOX2, SOX9, SP100, SP140, SP140L, SPAG5, SPHK1, SPINK1, SPINT1, SPPL2A, SPR, SPRYD3, SPTSSB, SQOR, SQSTM1, ST14, ST6GAL1, STAP2, STARD10, STAT3, STAT6, STC2, STEAP1, STEAP2, STEAP4, STK40, STMN1, STS, SULT2B1, SUN2, SUSD6, SYN3, SYNGR2, SYNGR3, SYNJ2, SYT6, SYTL2, SYTL4, TACC1, TACC3, TACSTD2, TAGLN2, TAP1, TAPBP, TBC1D9, TBX3, TC2N, TCAF2, TCF4, TCF7L1, TCIM, TEDC2, TENT5B, TERF1, TES, TFF1, TFPI2, TGFB2, TGM2, TGM4, THBS1, THEM6, THY1, TIMELESS, TIMP1, TINAGL1, TIPARP, TLE2, TLR1, TLR2, TLR6, TM4SF1, TM9SF2, TMBIM1, TMC5, TMED5, TMEM165, TMEM184A, TMEM45B, TMEM59, TMEM87B, TMF1, TMPO, TMPRSS2, TMSB15A, TNFAIP3, TNFAIP8, TNFRSF12A, TNFRSF14, TNFRSF21, TNFSF10, TNFSF15, TNIP1, TNNT1, TOB1, TOM1L2, TOP2A, TP53INP1, TPM2, TPSAB1, TPSD1, TPX2, TRADD, TRAF1, TRAFD1, TRAM1, TRIB1, TRIM14, TRIM24, TRIM29, TRIM47, TRIM71, TROAP, TRPV5, TRPV6, TSC22D1, TSPAN1, TSPAN15, TSPAN3, TSPAN8, TTC22, TTC39A, TTK, TTYH1, TUNAR, TUT7, TXNIP, TYMP, UBC, UBE2S, UBE2T, UCHL1, UGCG, UGDH, UGP2, UGT3A1, UGT3A2, UHRF1, UQCRH, USP44, USP53, USP54, USP9X, VAMP8, VASH2, VAT1L, VEGFA, VNN1, VNN2, VRK1, VRTN, VSIG2, VSIR, VWA1, WBP2, WDHD1, WHAMM, WLS, WTAP, WWTR1, XBP1, XRCC2, YPEL3, YPEL5, ZBTB10, ZBTB38, ZC3H12A, ZFP36, ZFR2, ZG16B, ZIC2, ZIC3, ZIC5, ZNF37A, ZNF423, ZNF519, ZNF589, ZNF714, ZNF724, ZNF730, ZNF736, ZNF738, ZNF883, ZNF93, ZSCAN10, ZWINT
Column: SCT3-9-734-s004.xlsx-adj_p-value_0_01-GeneID
Caption: Table S4 Differential Gene Expression of iPSCs vs CD26 positive luminal cells isolated from whole human prostates by flow cytometry (related to Figure 3 and Figure S4). A list of the genes from RNA sequencing (n = 3)  Click here for additional data file

Genes (1586): AASS, ABCC3, ABHD12B, ABHD2, ABI1, ACAA2, ACADVL, ACHE, ACOT7, ACOXL, ACSL1, ACSL5, ACTA2, ACTC1, ACTG1, ACTN1, ACTN3, ACTN4, ACTR3, ADAM15, ADAM8, ADAM9, ADAMTS1, ADAMTS19, ADAMTS9, ADGRF1, ADGRG1, ADGRG6, ADGRV1, ADH5, ADI1, ADIRF, ADM, ADORA2B, AFAP1L2, AGR2, AHR, AIF1L, AIFM2, AKAP12, AKIRIN1, AKR1B10, AKR1B15, AKR1C1, AKR1C2, AKR1C3, AKR1C4, ALDH1A3, ALDH3A2, ALDH7A1, ALPL, ALPP, ALS2CL, AMIGO2, AMPD3, ANGPTL4, ANK2, ANKH, ANKRD22, ANLN, ANO1, ANOS1, ANXA1, ANXA11, ANXA2, ANXA3, ANXA4, ANXA5, ANXA8, ANXA8L1, AOPEP, AP1S2, APOBEC3A, APOBEC3C, APOBEC3G, APOC1, APOE, APOL1, APOL2, APOL3, APOL4, APOL6, AQP3, ARAP2, AREG, ARF4, ARF6, ARHGAP11A, ARHGAP29, ARHGDIA, ARHGDIB, ARHGEF12, ARHGEF19, ARHGEF28, ARID3A, ARID5B, ARL1, ARL8B, ARMH4, ARPC2, ARPC5, ARRDC3, ARSJ, ASF1B, ASPM, ATAD5, ATCAY, ATF3, ATF6, ATF7IP, ATP1A2, ATP1A4, ATP1B2, ATP1B3, ATP5MC2, ATP6V0E1, ATP8B1, ATXN1, AUNIP, AUP1, AURKA, AURKB, AXL, AZGP1, B2M, B3GNT7, BACE2, BAG1, BAG3, BASP1, BCAP29, BCAR3, BCAT1, BCL10, BCL3, BEST1, BEX1, BEX2, BEX3, BHLHE40, BHLHE41, BIRC3, BIRC5, BLM, BMAL2, BMI1, BMP2, BNC2, BPNT2, BRCA2, BSG, BST2, BTG1, BTG2, BTG3, BTN3A1, BTN3A2, BTN3A3, BUB1, BZW1, C11orf68, C13orf42, C1GALT1, C1GALT1C1, C1R, C1S, C1orf116, C3, C4A, C4B, CA11, CA14, CAB39, CACHD1, CADM2, CALB1, CALCOCO2, CAMKV, CAP1, CAPG, CAPN2, CAPNS1, CAPZA2, CARD16, CASP1, CASP4, CASP5, CASP7, CAST, CAV1, CAV2, CAVIN1, CBLC, CBS, CBX5, CBX6, CCDC112, CCDC47, CCDC85B, CCDC88A, CCL2, CCN1, CCNA2, CCNB1, CCND2, CCNE1, CCNF, CCNG1, CCNL1, CCSER2, CD151, CD164, CD200, CD276, CD40, CD44, CD46, CD47, CD55, CD58, CD59, CD63, CD74, CD82, CD9, CDC20, CDC42EP3, CDC42EP4, CDC45, CDC50B, CDC6, CDC7, CDCA2, CDCA5, CDCA7, CDCA7L, CDCA8, CDCP1, CDH13, CDH2, CDH3, CDK1, CDKN1A, CDKN2A, CDKN2B, CDKN3, CDT1, CEACAM1, CEACAM3, CEACAM5, CEACAM6, CEACAM8, CEBPB, CEBPD, CECR2, CENPA, CENPE, CENPF, CENPH, CENPK, CENPM, CENPU, CENPV, CENPW, CFAP95, CFH, CFLAR, CGNL1, CHAC1, CHAF1A, CHCHD2, CHD4, CHD7, CHEK1, CHGA, CHMP2B, CHN1, CHST2, CHTF18, CIT, CKAP2, CKAP2L, CKAP5, CKB, CKS1B, CKS2, CLCA4, CLCNKA, CLCNKB, CLDN1, CLDN6, CLDN7, CLEC2B, CLIC1, CLIP1, CLIP4, CLK1, CLSPN, CLTB, CLU, CMPK1, CNMD, CNTNAP2, COBLL1, COCH, COL14A1, COL17A1, COL18A1, COL1A1, COL1A2, COL26A1, COL6A1, COL9A1, COL9A3, COMMD3, COMT, COPB1, CPEB2, CPM, CPNE3, CPT1A, CPVL, CPXM1, CRABP1, CREB3, CRELD2, CRIP2, CRIP3, CRIPTO, CRMP1, CROT, CRYGD, CSF1, CSRNP1, CSRP1, CSTA, CTH, CTSB, CTSC, CTSH, CTSS, CTSV, CX3CL1, CXADR, CXCL1, CXCL10, CXCL11, CXCL16, CXCL17, CXCL2, CXCL3, CXCL6, CXCL8, CYB5R1, CYLD, CYP1A1, CYP1B1, CYP24A1, CYP26A1, CYP2S1, CYP3A4, CYP3A5, CYP3A7, CYP4B1, CYP4F11, CYP4F12, CYP4F2, CYP4F3, CYYR1, DAD1, DAPP1, DAZAP2, DBN1, DBNDD1, DBNL, DDX25, DDX5, DEFB1, DENND2D, DEPDC1, DEPDC1B, DGCR6, DGKH, DHFR, DHRS3, DHRS7, DHRS9, DHTKD1, DHX32, DIAPH2, DIAPH3, DKK1, DKK3, DLK1, DNA2, DNAJA1, DNAJB1, DNAJB11, DNAJB4, DNAJB9, DNAJC3, DNM1, DNMT1, DNMT3A, DNMT3B, DPPA4, DPYSL3, DRAM1, DRAP1, DSC3, DSCC1, DST, DSTN, DTL, DTX3L, DUOXA1, DUSP1, DUSP14, DUSP2, DUSP3, DUSP4, DUSP5, DYNLT3, DZIP3, E2F1, EBNA1BP2, ECEL1, ECI2, ECT2, EDIL3, EDN1, EEIG1, EFEMP1, EFEMP2, EFHD2, EFNA1, EFNB1, EGFR, EGR1, EHD1, EHD2, EHF, EIF1, EIF2AK4, ELAPOR2, ELF1, ELF3, ELK3, ELL2, ELOVL1, EMP1, EMP3, ENO2, EPAS1, EPHA2, EPS8, ERAP1, ERO1A, ERP44, ERRFI1, ESCO2, ESPL1, ETS2, ETV6, EVA1C, EXO1, F3, FABP5, FADS1, FADS2, FAHD2A, FAM111B, FAM114A1, FAM124A, FAM241A, FAM3C, FANCD2, FANCI, FAS, FBLN1, FBN3, FBXO32, FBXW5, FEN1, FEZ1, FEZF1, FGF2, FGFBP1, FGFBP3, FGFR1, FGFR4, FHL2, FIGN, FILIP1, FKBP15, FLRT3, FLT1, FNDC3B, FOS, FOSB, FOSL1, FOSL2, FOXA1, FOXH1, FOXM1, FOXP1, FOXQ1, FRAS1, FRAT2, FREM2, FRMD6, FRZB, FSD1, FST, FSTL1, FSTL3, FTH1, FXYD3, FXYD6, FYTTD1, FZD1, FZD7, GABRE, GADD45A, GADD45B, GALNT3, GALNT5, GAREM1, GATA3, GBP1, GBP2, GBP3, GBP4, GBP5, GBP7, GCLC, GCLM, GCNT3, GDE1, GDF15, GDPD2, GFPT2, GGT6, GHITM, GINS1, GINS2, GINS4, GIPC1, GJA1, GJB3, GJB4, GJB5, GJC1, GLB1L3, GLDC, GLI2, GLIPR1, GLTP, GMNN, GNA11, GNA15, GNG12, GNG4, GOLM1, GPC1, GPC2, GPC3, GPC4, GPD2, GPM6B, GPR176, GPR87, GPRC5A, GPT2, GPX2, GRAMD2B, GRB10, GRB7, GREB1L, GRHL1, GRHL3, GRTP1, GSAP, GSPT1, GTSE1, GUCA1A, GUCY1A1, GUK1, GYG2, H2AC6, H2AZ1, H2BC11, H2BC12, H2BC5, H3-3A, H3-3B, H4C3, HADHB, HAS3, HAUS1, HBEGF, HCAR2, HCAR3, HDGF, HDGFL2, HELLS, HEPH, HERPUD1, HES1, HESX1, HFE, HIF3A, HILPDA, HINT1, HJURP, HLA-A, HLA-B, HLA-C, HLA-DQB1, HLA-DRA, HLA-DRB1, HLA-DRB5, HLA-E, HLA-F, HLA-G, HLTF, HM13, HMGA2, HMGB2, HMGB3, HMGN2, HMGN3, HMGN5, HMMR, HMOX1, HNMT, HOOK2, HOXA9, HOXB13, HPGD, HRAS, HSP90B1, HSPA1A, HSPA1B, HSPA5, HSPA6, HSPA8, HSPB1, HSPB8, HSPH1, HTATIP2, ICAM1, ID4, IDH1, IDH3A, IER2, IER5, IFFO2, IFI16, IFIT2, IFIT3, IFNAR1, IFNAR2, IFNGR1, IFNGR2, IGDCC3, IGF2BP1, IGF2BP2, IGF2BP3, IGFBP2, IGFBP3, IGFBP6, IGFBP7, IL10RB, IL13RA1, IL15RA, IL18, IL1RN, IL23A, IL2RG, IL32, IL33, IL4R, IL6R, IL6ST, ILF3, INHBA, INPP1, INPP4B, INSIG2, IQGAP2, IRAK2, IRF1, IRF2, IRF6, ISG20, ITGA2, ITGA3, ITGAV, ITGB1, ITGB4, ITGB6, ITGB8, ITM2B, ITM2C, ITPKC, ITPRID2, ITPRIPL2, ITSN1, JADE1, JAK1, JAKMIP2, JARID2, JPH4, JPT1, JRK, JUN, JUNB, JUND, JUP, KCNK1, KCNMB4, KCNN2, KCNN4, KCNQ2, KDELR2, KDM1A, KDR, KDSR, KIAA1217, KIAA1586, KIF11, KIF14, KIF15, KIF18B, KIF1A, KIF20A, KIF20B, KIF22, KIF23, KIF2C, KIF4A, KIF5C, KIFC1, KIFC2, KIT, KITLG, KLF10, KLF3, KLF4, KLF5, KLF6, KLHL21, KLHL23, KLK10, KLK11, KNL1, KNSTRN, KPNA2, KRR1, KRT10, KRT13, KRT14, KRT15, KRT16, KRT17, KRT18, KRT19, KRT2, KRT23, KRT3, KRT31, KRT4, KRT5, KRT6A, KRT6B, KRT6C, KRT7, KRT71, KRT75, KRT76, KRT78, KRT79, KRT8, KRT80, KRT81, KRT86, L1TD1, LAD1, LAMA3, LAMB3, LAMC2, LAMP3, LAPTM4B, LARGE2, LARP7, LAYN, LCK, LCN2, LDHA, LDHB, LDLR, LEFTY1, LEFTY2, LGALS1, LGALS3, LGALS8, LGALS9, LIG1, LIMA1, LIMCH1, LIN28A, LIN28B, LINGO1, LMNA, LMNB1, LMO7, LOXL2, LOXL4, LPAR1, LPAR6, LPCAT1, LPCAT2, LRP10, LRRC2, LRRC8A, LRRFIP1, LRRN1, LSM4, LTBP2, LTBR, LURAP1L, LXN, LY6E, LYSMD2, LYST, MACC1, MACROH2A1, MAD2L1, MAD2L2, MAFF, MALL, MAMDC2, MAN1A1, MAP1B, MAP2K3, MAP3K1, MAP3K13, MAP3K5, MAPK13, MARCKSL1, MAST4, MAX, MBD2, MBNL1, MBNL2, MCL1, MCM10, MCM2, MCM3, MCM4, MCM5, MCM6, MCM7, MDK, MECOM, MED14, MEIS2, MELK, MEST, MET, MFAP2, MFGE8, MFSD1, MFSD6, MGAT2, MGAT4B, MGP, MGST2, MICOS13, MIMS2, MINK1, MIS18A, MIS18BP1, MISP, MKI67, MMP10, MMP13, MMP16, MMP23B, MMP3, MMP7, MND1, MOB3A, MOB3C, MPHOSPH9, MPPED2, MPZL1, MPZL2, MR1, MRNIP, MRPS6, MRS2, MSH2, MSH6, MSI1, MSN, MSRB3, MT1B, MT1E, MT1G, MT1M, MT1X, MT2A, MTA3, MTF2, MTHFD2, MTSS1, MTUS1, MUC1, MUC20, MVP, MXD1, MYBL2, MYC, MYCN, MYEF2, MYH10, MYH9, MYL12A, MYL12B, MYL6, MYO1B, MYO6, MYOF, NAA20, NABP1, NAMPT, NANOG, NANOGP8, NAP1L1, NAP1L3, NASP, NAV3, NBL1, NCAPD2, NCAPG, NCAPG2, NCAPH, NCEH1, NCOA7, NDC80, NDFIP1, NDFIP2, NDRG1, NDRG2, NECTIN4, NEDD1, NEDD4L, NEDD9, NEFL, NEFM, NEK2, NEK7, NELL2, NFE2L2, NFIA, NFIB, NFIC, NFIX, NFKB1, NFKB2, NFKBIA, NFKBIE, NFKBIZ, NGFR, NIBAN2, NIPSNAP1, NKAIN1, NLGN4X, NLN, NME4, NMI, NMRK2, NNAT, NPIPB3, NPIPB4, NPTN, NQO2, NR1D1, NR3C1, NR4A1, NR4A2, NR6A1, NRG1, NRIP1, NRP2, NSUN5, NSUN7, NT5DC2, NTN4, NUCB2, NUCKS1, NUF2, NUPR1, OAS1, OAS3, OAZ2, ODC1, OIP5, OLFM1, OLFM2, OLFML3, ORC1, ORC6, OSBPL1A, OSER1, OSMR, OSTF1, OTX2, PAICS, PAIP2B, PALD1, PALLD, PALM3, PARP1, PARP3, PARP9, PBK, PCDH11X, PCGF5, PCK2, PCLAF, PDE4B, PDE4D, PDHB, PDIA4, PDK4, PDLIM4, PDLIM5, PEA15, PEG10, PERP, PFAS, PHC1, PHC2, PHF11, PHGDH, PHLDA1, PHLDA2, PHLDA3, PHLDB2, PICALM, PIEZO1, PIF1, PILRA, PIM2, PIM3, PIMREG, PINK1, PIPOX, PISD, PITRM1, PITX1, PKDCC, PKIB, PKM, PKMYT1, PKP1, PKP3, PLAAT3, PLAAT4, PLAT, PLAU, PLEK2, PLEKHB1, PLEKHF1, PLEKHF2, PLIN2, PLK1, PLK2, PLK4, PLP1, PLP2, PLTP, PLXNB2, PMEL, PML, PNMA6A, PNRC1, PODXL, PODXL2, POF1B, POLB, POLE2, POLQ, POLR2L, POLR3G, POU5F1, PPA1, PPARG, PPM1B, PPP1R15A, PPP1R15B, PPP1R1A, PPP1R3B, PPP2R2B, PRC1, PRDM14, PRIM1, PRKG1, PRNP, PRODH, PROM1, PRR11, PRRG4, PRSS23, PRTG, PSAT1, PSG4, PSG5, PSG9, PSIP1, PSMB10, PSMB8, PSMB9, PSME1, PSME2, PSPC1, PSPH, PSRC1, PSTPIP2, PTBP2, PTGIS, PTGS2, PTN, PTP4A1, PTP4A2, PTPN3, PTPRH, PTPRZ1, PTTG1, PXDC1, PXDN, PYCR1, PYHIN1, QSER1, RAB14, RAB1A, RAB22A, RAB32, RAB3B, RABGAP1L, RAD51AP1, RAD54L, RAET1G, RAET1L, RANBP1, RAP1B, RARB, RARRES1, RARRES2, RASD1, RASL11B, RASSF6, RBFOX3, RBPMS, RBPMS2, RCAN1, RCC2, RCN2, RDX, RECQL4, RELA, RFC3, RFC4, RGCC, RGL3, RGS5, RHBDL2, RHBDL3, RHNO1, RHOB, RHOC, RIMS2, RIMS3, RIMS4, RIOK3, RIPK4, RMI2, RNASE7, RNASE8, RNASEH2A, RND2, RND3, RNF144B, RNF149, RNF157, RNF19A, RNF19B, RNH1, ROR1, RPL13A, RPL36AL, RPL39L, RPS3, RPS6KA3, RPSA, RRAGA, RRM2, RTN4, RUNX1, S100A10, S100A11, S100A14, S100A16, S100A2, S100A6, S100P, SAE1, SALL1, SALL2, SALL4, SAMD9, SAR1B, SAT1, SBDS, SBK1, SC5D, SCAMP2, SCAMP5, SCD, SCG3, SCG5, SCGB3A2, SDC1, SDC4, SDCBP, SDCBP2, SDR16C5, SDR42E1, SEC11C, SEC61A1, SECTM1, SELENOK, SELENOS, SELENOW, SEMA3C, SEMA5B, SEMA6A, SEMG1, SEPHS1, SERINC1, SERINC3, SERPINB11, SERPINB3, SERPINB4, SERPINB5, SERPINB8, SERPINB9, SERPINH1, SERTAD1, SET, SETD7, SFN, SFRP1, SFRP2, SGK1, SGMS2, SGO1, SGO2, SH2D3A, SH2D4A, SH3BGRL3, SH3TC1, SHISA3, SIK1, SINHCAF, SIRPB1, SIX3, SKA3, SKAP2, SKP2, SLAIN2, SLC14A1, SLC16A1, SLC20A2, SLC22A5, SLC29A1, SLC2A14, SLC2A3, SLC31A2, SLC35E2B, SLC39A10, SLC39A6, SLC40A1, SLC44A4, SLC5A3, SLC61A1, SLC6A15, SLC7A3, SLC7A8, SLCO3A1, SLFN13, SLFN5, SMAD3, SMARCC1, SMC4, SNAI2, SNRNP25, SNX9, SOD2, SOX11, SOX2, SOX7, SOX9, SP100, SP140, SP140L, SPAG5, SPARC, SPARCL1, SPART, SPC25, SPDL1, SPHK1, SPINT1, SPOP, SPPL2A, SPR, SPRYD3, SQOR, SQSTM1, SRRM2, SSH1, ST14, STAP2, STAT1, STAT3, STAT6, STC2, STEAP1, STING1, STK17A, STK39, STMN1, STOM, STRBP, STX12, SULT2B1, SUPT16H, SUSD6, SVIL, SYN3, SYNGR2, SYNGR3, SYNJ2, SYNPO2, SYPL1, SYT1, SYT6, TAC3, TACC3, TACSTD2, TAGLN, TAGLN2, TANK, TAP1, TAP2, TAPBP, TBX3, TCAF2, TCF3, TCF7L1, TCIM, TCN2, TCOF1, TEAD2, TEDC2, TENT5A, TENT5B, TERF1, TES, TFAP2A, TFDP2, TFPI2, TGFB2, TGFBR2, TGM2, THBS1, THEM6, THY1, TICAM1, TIMELESS, TIMP1, TIMP3, TINAGL1, TIPARP, TK1, TLE2, TM4SF1, TM7SF3, TM9SF1, TM9SF2, TM9SF3, TMBIM1, TMBIM4, TMBIM6, TMCO1, TMED2, TMED9, TMEM109, TMEM123, TMEM131L, TMEM132B, TMEM40, TMEM43, TMEM45B, TMEM50B, TMEM59, TMEM87A, TMEM87B, TMEM9B, TMPRSS4, TMSB15A, TMSB4X, TNC, TNFAIP2, TNFAIP3, TNFAIP8, TNFRSF12A, TNFRSF14, TNFRSF1A, TNFRSF21, TNFSF10, TNFSF15, TNIK, TNIP1, TNNT1, TNS1, TNS4, TOB1, TOP2A, TOX3, TP63, TPGS2, TPM1, TPM4, TPX2, TRADD, TRAF1, TRAFD1, TRAM1, TRAPPC3, TRAPPC6A, TRIB1, TRIM14, TRIM16, TRIM24, TRIM29, TRIM47, TRIM69, TRIM71, TROAP, TSC22D1, TSLP, TSPAN1, TSPAN3, TSPAN33, TSPO, TTF2, TTYH1, TUBA4A, TUBB, TUBB2A, TUBB2B, TUBB4A, TUBB4B, TUNAR, TVP23B, TWF1, TXN, TXNL1, TXNRD1, TYMP, TYRO3, UBC, UBE2B, UBE2C, UBE2D3, UBE2J1, UBE2L6, UBE2S, UBE2T, UBXN11, UBXN4, UCHL1, UFM1, UGCG, UGDH, UGP2, UGT1A6, UGT3A1, UGT3A2, UGT8, UNC93B1, UNG, USP40, USP44, USP53, USP9X, VAMP5, VAMP8, VAPA, VASH2, VAT1L, VEGFA, VPS13D, VRK1, VRTN, VSIR, WARS1, WBP2, WDHD1, WDR54, WDR62, WHAMM, WLS, WNT7B, WTAP, WWTR1, XAF1, XRCC2, YBX3, YPEL5, ZC3H12A, ZFAND5, ZFP36, ZFP36L1, ZFP36L2, ZFR2, ZG16B, ZGRF1, ZHX1, ZIC2, ZIC3, ZIC5, ZMYM3, ZMYND8, ZNF134, ZNF253, ZNF254, ZNF273, ZNF37A, ZNF423, ZNF43, ZNF431, ZNF462, ZNF486, ZNF519, ZNF532, ZNF561, ZNF562, ZNF589, ZNF615, ZNF649, ZNF66, ZNF675, ZNF69, ZNF714, ZNF724, ZNF726, ZNF728, ZNF730, ZNF738, ZNF761, ZNF775, ZNF85, ZNF883, ZNF90, ZNF92, ZNF93, ZNFX1, ZSCAN10, ZWILCH, ZWINT
Column: SCT3-9-734-s003.xlsx-adj_p-value_0_01-GeneID
Caption: from the differential gene expression analysis of iPSCs vs basal or luminal cells (Tables **[Link]**)  Table S3 Differential Gene Expression of iPSCs vs CD49f positive basal cells isolated from whole human prostates by flow cytometry (related to Figure 3 and Figure S4). A list of the genes from RNA sequencing (n = 3)  Click here for additional data file

Paper: PMC7308643
